Paper: PMC7229024
Gene lists read by software from the paper's tables and supplementary files (Rummagene). Names were converted to human gene symbols, whatever the organism studied; row order is not kept.

Column: 41598_2020_64900_MOESM4_ESM.xlsx-Sheet1-gene_name
Caption: Supplementary information 4
Genes (54): ADAM17 ADIPOR2 AGT ALOX5 ALOX5AP ANGPT1 ANGPT2 ARL15 BDKRB2 CASP1 CCL2 CCL5 CCR5 CD14 CD47 CD93 CHI3L1 CX3CR1 FN1 HIF1A ICAM1 IL18 IL1A IL1R1 IL1RAP IRF5 LGALS3 LTA4H MBD2 MIF NAMPT NFKB1 NFKBIL1 NR1H3 NR4A2 PDE4D PPARG PTGER2 PTGS2 PTX3 REL SIGIRR SIRT1 SP1 SPP1 SRC TGFB1 TLR4 TNF TNFAIP3 TNFRSF1A TRPV4 VCAM1 VEGFA

Column: 41598_2020_64900_MOESM5_ESM.xlsx-Sheet1-gene_name
Caption: Supplementary information 5
Genes (20): ABCA1 ARSG CAMK1 CD14 CD164 FCGR1A GLUL LAMP2 MERTK MR1 MYO7A PECR PLA2G4A PLD3 PLOD1 PRPS2 TCN2 TLR4 TPP1 TSPAN14
